Source: Rummagene, which extracts columns of genes from supplementary tables. Genes are given as human symbols even where the study used another organism, and not in the table's order.

Genes (1207): ABCA13 ABCC2 ABCF1 ABCF2 ABL1 ABL2 ABLIM3 ACAN ACBD7 ACHE ACOD1 ACSL5 ACTG2 ACTN1 ADAM12 ADAM19 ADAMDEC1 ADAMTS15 ADAMTS16 ADAMTS3 ADAMTS4 ADAMTS5 ADAMTS6 ADAR ADARB1 ADGRB2 ADGRE2 ADGRG2 ADGRL2 ADM ADRA2A ADRA2C ADTRP AEN AFDN AFF4 AGAP5 AGFG1 AGPS AGRN AHI1 AHR AHRR AJUBA AKAP12 AKR1C1 AKR1C2 ALCAM ALDH18A1 ALKAL2 ALPK2 ALPK3 AMER1 AMPD3 ANAPC1 ANGPTL2 ANGPTL4 ANKRD1 ANKRD13A ANKRD17 ANKRD33B ANKRD52 ANXA10 ANXA13 ANXA8 ANXA8L1 AP1M2 AP1S3 APBB2 APC APCDD1L AQP3 AQP9 ARAP3 ARCN1 AREG ARFGEF2 ARHGAP22 ARHGAP42 ARHGEF10L ARHGEF12 ARHGEF16 ARHGEF2 ARHGEF3 ARK2N ARL14EPL ARMC9 ARNT2 ARSI ASAP2 ASIC2 ASL ASPHD2 ATAD2B ATG7 ATOH8 ATP10B ATP13A3 ATP6V0A2 AXL B4GALNT1 BASP1 BCAR1 BCL2A1 BCL3 BDKRB2 BEND3 BHLHA15 BICC1 BICD1 BIRC3 BIRC7 BLACAT1 BLTP3B BMAL2 BMP1 BMP2 BMP2K BMP6 BMPER BMS1 BNC1 BOC BOP1 BRCA2 BRINP3 BRPF3 BUB1 BYSL C2CD2L C3 C3orf52 C6orf141 CA4 CABLES1 CACHD1 CACNA2D1 CACNA2D3 CACNB3 CALML4 CALU CAP2 CARD11 CARD6 CAVIN4 CBL CBLN1 CCBE1 CCDC136 CCDC144A CCDC200 CCDC3 CCDC32 CCDC33 CCDC68 CCDC71L CCDC80 CCDC86 CCDC93 CCL18 CCL2 CCL20 CCL22 CCL3 CCL3L3 CCL4 CCL4L2 CCL7 CCND1 CCNF CCNJ CCNK CCRL2 CCT2 CD200 CD274 CD44 CD80 CD82 CDC20B CDC42EP1 CDC42EP2 CDC6 CDCP1 CDH11 CDH13 CDH6 CDK12 CDK14 CDK6 CDKN2B CDR2 CDR2L CDYL CEACAM16 CEACAM19 CEMIP CENPV CEP135 CEP170 CES1 CFAP58 CHD4 CHDH CHN1 CHRNA5 CHRNA9 CHST11 CKAP4 CLCF1 CLCN4 CLDN14 CLDN18 CLDN2 CLEC4E CLIP1 CLIP2 CLMP CLN8 CLSPN CMPK2 CNIH3 CNN1 CNRIP1 CNTNAP3 COL10A1 COL12A1 COL13A1 COL16A1 COL17A1 COL22A1 COL27A1 COL4A3 COL4A4 COL5A1 COL5A2 COL5A3 COL6A1 COL6A2 COL7A1 CORO1C CORO2B COTL1 COXFA4L3 CPLX4 CREB3L1 CREB3L2 CRHBP CRIM1 CRLF1 CRLF2 CRTAC1 CSF2 CSF2RA CSF3 CSGALNACT1 CSGALNACT2 CSRP1 CTCF CTHRC1 CTRB2 CTSL CUEDC1 CXCL1 CXCL2 CXCL3 CXCL5 CXCL6 CXCL8 CYP1B1 CYP27B1 DACT1 DAW1 DBN1 DCBLD1 DCLK3 DCTPP1 DDAH1 DDIAS DDX21 DDX60 DESI1 DGAT2 DGKG DGKI DHX33 DHX37 DIO2 DIP2B DIPK1B DIRAS3 DLL1 DMXL2 DNAH17 DNAJC1 DNMT1 DOCK3 DOK5 DOK6 DPF3 DPH2 DPP4 DRAM1 DRP2 DSE DSP DTX3L DUOXA1 DUSP16 DUSP4 DUSP5 DUSP7 DYRK3 DYSF DZIP1L E2F7 EBI3 EBLN1 ECE2 ECT2 EDEM3 EDIL3 EDN1 EFCAB13 EHD4 EHF EIF2AK2 EIF2AK3 EIF3C EIF4G1 EIF5 ELFN2 ELK3 ELL ELOA ELOVL7 EML1 EMP1 ENAH ENKUR ENPP1 ENTPD7 EPAS1 EPB41L3 EPG5 EPHA2 EPHA5 EPHA6 EPHB2 EPRS1 ERAP1 EREG ERFE ERVW-1 ESM1 ESPL1 ESRRA ESRRB ETS2 ETV4 ETV7 EVA1A EXT1 EYA3 EYA4 EZH2 F2R F2RL1 F2RL3 F3 FADD FAM124A FAM171A1 FAM174B FAM234B FAM91A1 FARSA FAT3 FAT4 FBLIM1 FBLN2 FBN1 FBN2 FCAMR FCHSD2 FEM1A FER1L6 FERMT1 FEZF2 FGF1 FGF13 FGF2 FGFR1 FHDC1 FHL3 FHOD1 FIGNL1 FILIP1L FKBP14 FLNC FLT1 FMN2 FMNL3 FN1 FNDC3B FOXC1 FOXN2 FRAS1 FRMD4A FRMD4B FRMD6 FSTL3 FTH1 FURIN FUT8 FZD8 GAB2 GABRA5 GABRR2 GAL GALNT2 GALNT9 GAP43 GBP1 GBP3 GCH1 GCM1 GDNF GEM GEMIN4 GEMIN5 GFPT1 GFPT2 GFRA1 GGT5 GIPR GIT2 GJB2 GJC1 GK GLDC GLI2 GLIPR1 GLIS3 GLRB GNA15 GNAI1 GNG4 GNL3L GNPNAT1 GNPTAB GOLGA4 GOPC GORAB GPAM GPATCH4 GPR157 GPR158 GPR161 GPR39 GPR75 GPR84 GPX3 GRAMD2B GRB10 GREM1 GREM2 GRIK3 GRIN2D GRWD1 GSE1 GZF1 H4C16 HARS1 HAS1 HASPIN HBEGF HCN4 HEATR1 HECW2 HEG1 HERC6 HEY1 HHIP HIP1 HIPK2 HIVEP2 HKDC1 HMCN1 HMGA1 HMX3 HOXC6 HOXC8 HPDL HPS3 HRH1 HRNR HS3ST3A1 HS3ST3B1 HS6ST2 HSPA6 HSPB3 HTR1B HTR7 HTRA1 HTRA4 HYCC1 HYI HYOU1 ICAM1 ID1 ID3 IDO1 IER3 IFI27 IFI44 IFI44L IFI6 IFIH1 IFIT1 IFIT3 IFIT5 IFNA1 IFNAR2 IFRD1 IGF2R IGFBP1 IGFBP3 IGFBP5 IGFN1 IGSF3 IKBKE IL10 IL11 IL12B IL13RA2 IL15RA IL18R1 IL19 IL1A IL1B IL1RAP IL1RN IL20 IL23A IL24 IL2RA IL33 IL33R IL36G IL4I1 IL4R IL6 IL7 IL7R INA INAVA INHBA IPO7 IQCJ-SCHIP1 IRAK2 ISG15 ITGA1 ITGA10 ITGA3 ITGA5 ITGAV ITGB1 ITGB3 ITGB5 ITGB8 ITPR3 ITPRIP JAG1 JARID2 JHY JPH2 KALRN KANK2 KANK4 KBTBD8 KCNC4 KCNG1 KCNJ2 KCNK1 KCNK5 KCNK6 KCNV2 KCTD15 KHDRBS3 KIFC3 KIRREL1 KITLG KLF10 KNOP1 KNSTRN KPNA2 KRT7 KRT81 KRTCAP2 KSR1 KTN1 KYNU L2HGDH LACC1 LAD1 LAMB3 LAMC2 LAMP3 LAP3 LAPTM4B LAYN LCOR LGALS9 LIF LIMA1 LIMD1 LIMK2 LIN54 LIPG LONRF3 LOX LOXL2 LRFN5 LRIT3 LRRC15 LRRC59 LTBP2 LXN LYPD1 LYPD3 M6PR MAFG MALL MAMLD1 MAP1A MAP2K3 MAP3K8 MAPKAPK2 MCAM MCM10 MCM3 MCM4 MCTP1 MDFI MDN1 MECOM MED1 MEDAG MEGF10 MEGF11 MET METTL1 MEX3A MEX3B MFAP3L MGLL MICALL1 MIEF1 MINAR1 MLKL MLLT11 MME MMP1 MMP14 MMP16 MMP3 MMP7 MMP9 MN1 MORC4 MRC2 MREG MRPS24 MS4A14 MSANTD3 MSC MSN MSRB3 MT1G MT1H MT1X MTF1 MTRF1L MTRR MUCL1 MX1 MXRA5 MYC MYH11 MYH9 MYLK MYO10 MYO19 MYO5A MYOCD MYOF MYOZ3 MYRIP NAA15 NABP1 NAF1 NAMPT NAV1 NAV3 NCEH1 NCR3LG1 NCS1 NDP NDST1 NEB NECTIN1 NEDD4 NEFM NEGR1 NEK6 NEXN NFKB1 NFKB2 NFKBIE NGF NHS NID2 NKAIN4 NKD1 NKX3-1 NLE1 NME2 NNMT NOC2L NOCT NOL6 NOM1 NOP9 NOTCH2 NOTUM NOX4 NPC1 NPPB NPTX1 NPY1R NPY4R NPY4R2 NQO1 NR1I3 NR2F1 NRCAM NRG1 NRIP3 NRK NRP1 NRP2 NRXN3 NT5E NTN1 NTRK2 NUAK1 NUMB NWD2 OAS1 OAS2 OAS3 OASL OLFM2 OLR1 ORAI2 ORC1 OSM OSMR OSR1 P2RY2 P2RY6 P3H2 P4HA3 PACS1 PACSIN2 PALM2AKAP2 PAPPA PAPPA2 PAQR5 PARM1 PARP12 PARP14 PARP9 PCDH9 PDCD11 PDCD1LG2 PDE1C PDE3A PDE4DIP PDGFC PDGFRA PDLIM7 PDPN PDSS1 PDXDC1 PEAK1 PERP PFKFB3 PGBD4 PGBD5 PGM3 PGS1 PHLDA3 PHLDB1 PHLDB2 PI3 PID1 PIEZO1 PIGW PITX1 PKD1L1 PLA2G4E PLA2G7 PLAT PLAU PLAUR PLB1 PLK2 PLOD2 PLSCR1 PLXNA1 PLXNA2 PLXNA4 PMEPA1 PMM2 PNP PNPLA1 PNPT1 POGK POLA2 POLR1B POLR3A POLR3B POLR3D POLR3G POP1 PPARD PPBP PPFIBP1 PPIF PPP1R14C PRDM10 PRDM16 PRDX1 PRELP PRKCE PRKDC PROCR PROZ PRPS1 PRR9 PRRG4 PRRX1 PRSS3 PSD3 PSG1 PSMC1 PSMD11 PSMD2 PSME4 PTGER2 PTGFR PTGIR PTGIS PTGR1 PTGS1 PTHLH PTPN12 PTPRE PTPRG PTPRM PTPRN PUM3 PVR PXT1 QRFP QSOX1 RAB27B RAB31 RAB3B RAB9B RAI14 RALA RASAL1 RASGRP3 RBM24 RCC1 RDH10 RECK RELB RELL2 RELN RELT REPIN1 RFLNA RFLNB RFWD3 RFX2 RFX8 RGMB RGS4 RHCG RHOBTB3 RIGI RINT1 RIPK4 RNASEH1 RND3 RNF128 RNF207 ROBO1 ROS1 RPE65 RPL26 RPS10 RRAD RSAD2 RSKR RSPO3 RUNX1T1 RUSC2 S100A2 S100A3 SACK1E SALL1 SAMD11 SAMD4A SAMSN1 SASH1 SATB2 SCARF1 SCFD2 SCG2 SCN5A SCN9A SDAD1 SDC4 SEC22B SEC23B SEC24A SEC24D SEL1L3 SELE SELENOI SEMA3C SEMA3E SEMA6D SEMA7A SERINC2 SERPINA1 SERPINB2 SERPINB4 SERPINB7 SERPINB8 SERPIND1 SERPINE1 SERTAD2 SERTM1 SETD7 SFRP4 SGMS2 SH2D4A SH3BGRL3 SH3BP4 SH3KBP1 SH3RF1 SH3RF2 SHANK2 SHANK3 SHB SHOX2 SHROOM4 SIGLEC15 SIGLEC5 SIRPA SIX4 SLAMF7 SLC16A10 SLC16A2 SLC1A2 SLC20A2 SLC22A1 SLC22A23 SLC22A3 SLC22A4 SLC24A3 SLC25A37 SLC27A2 SLC30A4-AS1 SLC35F2 SLC38A5 SLC39A14 SLC39A8 SLC44A1 SLC45A3 SLC46A2 SLC7A11 SLC7A6 SLC8A3 SLCO4A1 SLFN5 SMAD6 SMAD7 SMAD9 SMCO2 SMIM13 SMTN SNAI1 SNAP25 SOD2 SOST SPACA4 SPDL1 SPINK1 SPINT1 SPRED3 SPTBN5 SRFBP1 SRM SRP72 SRPK1 SRRD ST3GAL2 ST6GALNAC4 STARD13 STAT1 STC2 STK17A STK17B STK39 STON1 STON2 STRA6 STS SUSD5 SVEP1 SYCP3 SYNDIG1 SYNJ1 SYNM TAB2 TAFA5 TAGLN TAGLN3 TAP2 TAS2R3 TAS2R4 TAS2R5 TBC1D16 TBC1D2 TBC1D23 TBC1D24 TBC1D9 TBX2 TCERG1L TDP1 TEAD1 TECTB TENM3 TEX15 TFRC TGFB2 TGM1 TGM2 THAP2 THBS1 THSD4 TINAGL1 TIRAP TJP2 TLL1 TLN1 TLR2 TMEM106A TMEM131 TMEM132A TMEM151B TMEM158 TMEM184A TMEM217 TMEM26 TMEM44 TMEM51 TMPRSS15 TNC TNFAIP2 TNFAIP3 TNFAIP6 TNFRSF10D TNFRSF11B TNFRSF12A TNFRSF9 TNFSF15 TNFSF4 TNIP1 TNIP3 TNNT2 TOMM20L TOMM40L TOMM5 TOR4A TP53I11 TPBG TPM1 TPM4 TPST1 TRAF1 TRAF3 TRAF3IP2 TRANK1 TRIM14 TRIM25 TRIM36 TRIM47 TRIM58 TRIO TRNP1 TRPS1 TSLIG3A TSLP TSPAN13 TSR1 TTL TTLL4 TUBA1B TUBA4A TUBB TUBB2B TUBB6 TXNDC2 TXNDC5 TYMP UBASH3B UBE3C UBR4 UCN2 UGCG UHRF1 ULBP1 ULBP2 UNC13A UPP1 USB1 USP18 UTP14A UTP14C UTP20 UTP25 UTP4 VARS1 VASN VCAN VDR VEGFC VGLL3 VNN1 WARS1 WDR1 WDR4 WLS WNT2 WNT5A WNT5B WNT9A WSCD1 WWC1 WWC2 XAF1 XRN2 YIPF5 ZBTB39 ZC3H12A ZC3H12B ZC3H12C ZDHHC11 ZEB1 ZFP91 ZHX3 ZMIZ1 ZNF124 ZNF215 ZNF267 ZNF319 ZNF324B ZNF35 ZNF385D ZNF407 ZNF41 ZNF469 ZNF503 ZNF526 ZNF547 ZNF552 ZNF560 ZNF620 ZNF622 ZNF697 ZNF70 ZNF711 ZNF804A ZNF823 ZNFX1 ZNHIT6 ZPLD1 ZSWIM4 ZW10
Column: CTM2-12-e1006-s002.xlsx-P_VS_C_DOWN-GeneName
Caption: patients and controls using univariate t test analysis (p < .05) (Figure 2C; Table **S2**)  Supporting Information  Click here for additional data file

Genes (2025): AAMDC AASS ABCA2 ABCA5 ABCA6 ABCA7 ABCA8 ABCA9 ABCB8 ABCC6 ABCD2 ABHD11 ABHD12 ABHD14A ABHD14B ABHD4 ABHD6 ABI3 ABTB1 ACACB ACADS ACADSB ACAP1 ACAT1 ACAT2 ACBD4 ACCS ACE2 ACKR3 ACOT6 ACOX2 ACRBP ACSF2 ACSL6 ACSM1 ACSM3 ACSS3 ACTL7B ACYP1 ADA2 ADAM33 ADAMTS13 ADAMTS7 ADAMTSL1 ADCK2 ADGRD1 ADGRG5 ADGRG6 ADHFE1 ADI1 ADM5 ADORA2B ADRB1 ADRB2 AGA AGBL5 AGFG2 AGL AGPAT5 AIF1 AIG1 AJM1 AK7 AKAP7 AKNA AKTIP ALAD ALDH1L1 ALDH2 ALDH3B1 ALDH4A1 ALDH5A1 ALDH6A1 ALDH7A1 ALDOB ALDOC ALG6 ALKBH7 ALOX15B ALOX5 ALPK1 AMH AMIGO1 AMN AMT ANAPC16 ANGPT1 ANKRD2 ANKRD22 ANKRD24 ANKRD27 ANKRD29 ANKRD30BL ANKRD37 ANKRD44 ANKRD6 ANKRD65 ANO10 ANO5 ANO8 AOC3 AOX1 APBB1IP APBB3 APH1B APLNR APOA1 APOBEC3A APOBEC3C APOBEC3G APOC1 APOE APOO APPL2 AQP10 AQP5 AQP6 AQP7 ARB2A ARF5 ARGLU1 ARHGAP15 ARHGAP18 ARHGAP24 ARHGAP25 ARHGAP29 ARHGAP33 ARHGAP4 ARHGAP6 ARHGAP9 ARHGDIB ARHGEF28 ARHGEF37 ARHGEF4 ARHGEF6 ARL6IP1 ARMC12 ARMC2 ARMCX1 ARMCX3 ARMH1 ARPIN ARSL ASAP3 ASB9 ASCL2 ASGR2 ASIC3 ASPG ASPNAT ASTN1 ATF3 ATF4 ATF7IP ATF7IP2 ATG10 ATG9B ATP1A4 ATP5MC2 ATP5MG ATP6V0E2 ATP8A1 ATP8A2 ATP8B3 ATPAF1 ATRAID ATRNL1 AUH AUTS2 AVPR2 AXIN2 AZIN2 AZU1 B3GALT4 B3GAT1 B3GNT4 B4GALT4 B4GAT1 B9D1 BBC3 BBLN BBS12 BBS2 BBS5 BCAS3 BCAT2 BCKDHB BCL11B BCL2 BCL6B BCO2 BDH1 BDH2 BEND5 BEX2 BEX3 BEX4 BEX5 BICDL2 BIN2 BKGD BLVRB BMAL1 BMP3 BMPR1B BNC2 BNIP3 BNIP3L BOLA1 BORCS7 BRINP2 BSPRY BST1 BTBD8 BTG1 BTG2 C11orf21 C11orf71 C11orf96 C16orf54 C16orf86 C16orf96 C17orf100 C19orf38 C19orf81 C1GALT1C1 C1GALT1C1L C1QA C1QC C1QTNF2 C1orf115 C1orf21 C1orf53 C1orf56 C20orf96 C2CD2 C2orf66 C2orf72 C2orf76 C2orf81 C3orf18 C4B C4orf33 C4orf36 C4orf50 C5AR2 C7 C8orf82 CA11 CA2 CA5B CA8 CACFD1 CACNA1A CACNA1B CACNA1E CACNA1F CACNA1I CALB1 CALCRL CALM1 CAMTA1 CAND2 CAPN12 CAPS CAPS2 CARF CARMIL1 CASP10 CASP6 CASQ1 CASS4 CAT CATIP CAVIN2 CAVIN3 CBFA2T3 CBFB CBX4 CBX7 CBY1 CCDC106 CCDC110 CCDC141 CCDC146 CCDC159 CCDC183 CCDC191 CCDC24 CCDC28A CCDC6 CCDC61 CCDC69 CCDC74A CCDC85A CCDC88B CCDC88C CCER2 CCKBR CCL5 CCN4 CCN5 CCND2 CCNG1 CCNG2 CCNL1 CCR2 CCS CD1D CD1E CD2 CD200R1 CD22 CD24 CD244 CD247 CD28 CD300A CD300LB CD300LF CD302 CD36 CD3D CD3E CD4 CD5 CD69 CD7 CD74 CD81 CD8B CD96 CD99 CDC42EP4 CDC42EP5 CDC42SE2 CDH20 CDH23 CDHR3 CDK15 CDK16 CDK18 CDK19 CDK2AP2 CDKL2 CDKN1C CDS2 CEBPA CEBPD CEBPE CELF2 CEP120 CEP15 CEP162 CEP70 CEP89 CERCAM CERKL CERS4 CES3 CES4A CETN2 CFAP184 CFAP300 CFAP91 CFAP96 CFD CFDP1 CFH CFI CFP CGN CHAD CHADL CHCHD5 CHGB CHKA CHLSN CHMP2A CHRNB1 CHST3 CIART CIB2 CILK1 CIMAP1C CIMAP2 CIMAP3 CIT CITED1 CITED2 CITED4 CKB CKS2 CLCN2 CLDN10 CLDN11 CLDN3 CLDND2 CLEC1B CLEC2B CLEC4M CLEC7A CLGN CLIP3 CLK1 CLMN CLN3 CLSTN1 CLSTN2 CLTCL1 CLTRN CLYBL CMAS CMBL CMKLR1 CMTM2 CMTM3 CMTM7 CMTM8 CMYA5 CNFN CNKSR3 CNPY3 CNPY4 CNTLN CNTNAP2 COA5 COG6 COL11A1 COL14A1 COL28A1 COL8A2 COL9A3 COLEC11 COLGALT2 COMMD6 COMT COMTD1 COPG2 COQ8A CORO1A CORO6 CORO7 COX16 COX5B CPED1 CPNE4 CPQ CPS1 CPT1C CPVL CRAT CRB2 CREBRF CREG2 CRELD1 CRIP1 CRISPLD2 CROCC2 CROT CRYGD CRYZ CSDC2 CSF3R CST7 CTBS CTF1 CTH CTLA4 CTNNBIP1 CTSF CTSV CTSW CTSZ CUL4B CUTA CX3CR1 CXADR CXCR1 CXCR4 CYB5A CYB5D2 CYB5R3 CYP11A1 CYP20A1 CYP2J2 CYP3A4 CYP3A43 CYP3A7 CYP4F12 CYRIA CYYR1 D2HGDH DACH2 DBI DBP DCAKD DCLK2 DCLRE1A DCXR DDAH2 DDIT3 DDO DDR1 DECR1 DECR2 DEF6 DEGS2 DENND1B DENND1C DENND2B DENND6B DEPP1 DEPTOR DERA DERL3 DGAT1 DGKA DGLUCY DHCR24 DHCR7 DHRS11 DHRS12 DHRS2 DHRS4 DHRS4L2 DHRS9 DHTKD1 DHX40 DIABLO DIP2A DIPK2A DKK3 DLEC1 DLG3 DLGAP1 DLK1 DMGDH DMTN DNAH2 DNAJA2 DNAJB1 DNAJB13 DNAJC12 DNAJC15 DNAJC19 DNAJC4 DNAL4 DNALI1 DNLZ DNMT3A DNMT3B DNPH1 DOK2 DOLK DPCD DPH6 DPM3 DPP10 DPP6 DPP7 DPY30 DPYSL2 DRC12 DRD4 DSC2 DTX3 DUSP1 DUSP15 DUSP2 DUSP23 DUSP6 DUT DXO DYNC2LI1 DYNLRB2 DYRK1B DZIP3 EBAG9 EBP ECH1 ECHDC2 ECHS1 ECM2 EDAR EDNRB EEPD1 EFCAB7 EFEMP2 EFHC2 EFNA3 EFNA4 EFS EGF EGLN3 EGR1 EGR2 EGR3 EGR4 EID3 EIF4E3 ELAPOR2 ELK1 ELMO1 ELOB EMID1 EMP2 ENKD1 ENO2 ENPP5 ENTPD6 EPB41L4B EPHA1 EPHB6 EPHX2 EPN3 EPOR EPS8L3 ERBB3 ERBB4 ERG28 ERGIC3 ERICH2 ERMP1 ERP27 ERP29 ESCO2 ESPNL ETFB ETFBKMT ETNK2 EVA1C EVI2B EVL EXD3 F10 F11R F13A1 F8 FAAP20 FABP6 FADS2 FAHD2B FAM107B FAM117A FAM117B FAM131A FAM153A FAM161A FAM162A FAM184A FAM221A FAM229A FAM229B FAM234A FAM3A FAM53A FAM53B FAM86B1 FAM8A1 FANCL FBF1 FBLN7 FBP1 FBRSL1 FBXL16 FBXL4 FBXL5 FBXO10 FBXO15 FBXO21 FBXO25 FBXO44 FBXW4 FCER1A FCGBP FCGR2C FCGR3A FCGR3B FCGRT FCRL3 FCRL6 FDXR FES FGD2 FGD4 FGF12 FGFBP2 FGGY FGL2 FHIP1B FHIT FHL1 FIG4 FILIP1 FIS1 FKBP11 FKBP8 FLOT1 FLVCR2 FLYWCH2 FMO4 FN3K FNDC11 FNDC5 FOLR2 FOS FOSB FOXJ1 FOXN4 FOXO1 FOXRED2 FPR3 FREM2 FRK FRMD8 FRRS1L FSTL4 FTCDNL1 FUCA1 FUNDC2 FUT4 FUZ FYB1 G6PC3 GAA GAB1 GADD45A GALC GALM GALNT13 GALNT15 GALT GAMT GARIN5A GAS2L1 GAS6 GAS7 GATA1 GATA3 GATA6 GATD1 GATM GCA GCNA GCNT4 GDF9 GDPD3 GEMIN8 GET1 GFAP GFI1B GGTA1 GHDC GHR GIMAP1 GKAP1 GLCCI1 GLDN GLIPR1L2 GLMP GLO1 GLT1D1 GLUL GM2A GMPR GNG2 GNG7 GNLY GNPDA1 GOLGA6L4 GP9 GPA33 GPBAR1 GPR146 GPR34 GPR65 GPRIN3 GPT2 GPX1 GPX7 GRAP2 GRB14 GREB1 GRHPR GRID2IP GRIK1 GRINA GRIP1 GRM2 GRM3 GRTP1 GSN GSTA4 GSTK1 GSTM2 GSTM3 GSTM4 GSTT2B GSTZ1 GTF2H5 GTF3C6 GUCY1B1 GUCY2D GYG2 GZMA GZMH GZMM H2AC6 H2BC21 H2BC26 H4C5 H4C6 HAAO HACD3 HACD4 HAGH HAL HAMP HAPLN2 HBA1 HBA2 HBB HCFC1R1 HDAC11 HDAC6 HDHD3 HENMT1 HERPUD2 HES6 HEXB HEXD HFE HGF HHAT HHIPL1 HIBADH HIGD2A HILPDA HINT2 HK3 HLA-DMA HLA-DMB HLA-DQA1 HLA-DQB1 HLA-DRA HLA-DRB1 HLA-DRB5 HMGB2 HMGCL HMGCLL1 HMGCS2 HMGN3 HMGN5 HOGA1 HOOK1 HPCAL4 HPD HPGDS HPN HPRT1 HPS1 HS1BP3 HS3ST1 HSD11B1L HSD11B2 HSD17B1 HSD17B11 HSD17B14 HSD17B6 HSD17B7 HSD17B8 HSD3B7 HSF4 HSPB1 HSPB6 HVCN1 HYDIN IAH1 ICA1L ICAM2 ICOS ID4 IDH1 IDI1 IDNK IDUA IER2 IFFO1 IFI27L1 IFI27L2 IFT25 IFT70A IFT74 IGFBP2 IGSF11 IGSF5 IL11RA IL17RC IL18 IL22RA1 IL2RB ILDR1 IMMP2L IMPA2 INAFM1 ING1 ING2 ING4 INHA INPP4B INPP5D INSM1 INSR IPCEF1 IQANK1 IQCN IRAG2 IRAK1BP1 IRF6 ISYNA1 ITGA2B ITGA6 ITGAL ITGAM ITGB2 ITGB7 ITM2A ITM2B ITPKA ITPR1 ITPRID2 IZUMO4 JAG2 JAKMIP2 JAM2 JAML JDP2 JSRP1 JUN JUNB JUND KAZN KBTBD3 KCNAB3 KCNH2 KCNJ16 KCNK12 KCNMA1 KCNN1 KCNT1 KCNT2 KCTD1 KCTD3 KIAA0513 KIAA0825 KIAA1191 KIAA1586 KIF19 KIF9 KIFBP KIFC2 KIR3DL1 KIT KLF15 KLF4 KLF6 KLF9 KLHDC1 KLHDC8A KLHDC8B KLHL15 KLHL32 KLRB1 KLRC2 KLRF1 KMT5C KNDC1 KYAT1 KYAT3 L1TD1 L3MBTL4 LAG3 LAGE3 LAMA3 LAMTOR4 LBP LCK LCMT1 LCN9 LCNL1 LCT LDHD LDLRAD2 LDOC1 LEF1 LENG9 LEPR LGALS4 LGALSL LHFPL6 LHPP LILRA4 LILRA5 LILRB2 LILRB5 LINGO2 LINGO3 LIPA LIPH LIPM LMBRD1 LMF1 LMNTD2 LMO1 LONRF1 LONRF2 LPAR3 LPAR6 LPGAT1 LRG1 LRIG1 LRIG3 LRMDA LRP3 LRP4 LRRC17 LRRC27 LRRC28 LRRC3 LRRC42 LRRC75B LRRIQ3 LRRK2 LRRN4CL LSP1 LSR LSS LST1 LTA4H LTB LTBP3 LTBP4 LYNX1 LYPD2 LYPLAL1 LYRM9 LYVE1 LYZ LZTS2 MAB21L1 MACROD2 MAF MAGED2 MAGI2 MAMDC4 MAN1C1 MAOA MAP2K6 MAP3K15 MAP3K7CL MAP4K1 MAP4K2 MAPK10 MAPK15 MAPK3 MARCKSL1 MARK4 MAT1A MATK MBLAC1 MBNL3 MBOAT2 MBOAT7 MCF2L2 MDH1 MDH1B MDK MEAF6 MED25 MERTK MESP1 MESP2 METTL26 METTL27 MEX3D MFSD6 MGARP MGMT MGST1 MGST2 MGST3 MICALL2 MIIP MIMS2 MKNK2 MLF1 MMAB MMP11 MMP15 MMP23B MMP28 MMUT MNDA MOK MORF4L2 MORN2 MOSPD3 MPEG1 MPHOSPH6 MPIG6B MPO MPP1 MPST MRLN MRPL23 MRPL41 MRPS6 MS4A3 MS4A4E MS4A6A MSMO1 MSR1 MSRB1 MSRB2 MST1 MT-ATP6 MT-CO1 MT-CO2 MT-CO3 MT-ND1 MT-ND2 MT-ND3 MT-ND4 MTCP1 MTHFR MTM1 MTMR11 MTUS1 MVB12B MVD MVK MXD4 MXI1 MYADM MYCBPAP MYCL MYEF2 MYO15A MYO15B MYOM2 MYOZ1 MZT2A NAA38 NAALADL2 NAGA NAGLU NANOGP8 NANOS1 NAP1L4 NAPRT NAT14 NATD1 NAXD NAXE NBEAL2 NCAM1 NCOA7 NCOR2 NCR3 NDFIP1 NDRG1 NDST4 NDUFB11 NDUFB5 NDUFC1 NECAB2 NEIL1 NEK3 NEK9 NELFA NELL2 NENF NFAM1 NFATC4 NFE2 NFIA NFYB NHLRC2 NHLRC4 NICOL1 NIPSNAP1 NIPSNAP3A NIPSNAP3B NIT1 NKG7 NLK NLRC3 NLRP6 NME3 NME4 NME5 NMNAT3 NMUR1 NOL3 NOP53 NOSTRIN NOXA1 NPAP1 NPAS2 NPEPL1 NPFFR2 NPHP1 NPHP3 NPPC NPR2 NR0B1 NR1D1 NR1H4 NR2E3 NR2F2 NR3C2 NR4A1 NR4A2 NR5A1 NRBP2 NRG2 NRGN NRN1 NRSN2 NRXN2 NSG1 NSMCE1 NSUN7 NT5C1A NT5DC4 NT5M NTAQ1 NTN5 NTSR2 NUCB1 NUCB2 NUDT1 NUDT10 NUDT14 NUDT16 NUDT16L1 NUDT19 NUDT8 NUPR1 NXPH3 NYAP1 NYNRIN OAZ1 OBSL1 OCA2 OCEL1 OCRL ODAD3 ODAM OGDHL OLFML2B OLFML3 OMA1 OPLAH OPRL1 ORAI3 ORM2 OSBP2 OSBPL1A OSBPL5 OSCP1 OSGIN1 OSR2 OTOF OTUD1 OTULINL OXCT2 OXTR P2RX6 P2RX7 P2RY13 P2RY8 P4HTM PACSIN1 PADI2 PADI4 PAFAH1B3 PAIP2B PAK5 PAK6 PALM PAMR1 PAN2 PAPOLG PAQR8 PARD6A PARP3 PARVG PBLD PBXIP1 PC PCBD1 PCCA PCCB PCDH19 PCDHA13 PCDHA7 PCMTD1 PCOLCE2 PCSK1N PCSK4 PCSK5 PCYOX1L PCYT1B PCYT2 PDCD4 PDE1A PDE4C PDE6B PDE8B PDE9A PDK1 PDK3 PDK4 PDLIM2 PDZD4 PEAK3 PEBP1 PECAM1 PECR PEG3 PELI2 PEMT PER1 PER3 PEX11A PEX11G PEX39 PEX5L PEX7 PFKL PGA5 PGAP1 PGAP2 PGAP3 PGAP6 PHEX PHF19 PHLPP1 PHPT1 PHYH PHYHD1 PIERCE1 PIGP PIK3C2B PIK3IP1 PIK3R1 PIM1 PINLYP PIP5K1B PIWIL4 PKDCC PKIG PKNOX2 PKP2 PLA2G12A PLA2G2C PLA2G3 PLA2G4A PLA2G5 PLA2G6 PLAAT3 PLAAT4 PLAC1 PLBD1 PLCB2 PLCD1 PLCH2 PLCL1 PLD2 PLD3 PLD4 PLEKHA5 PLEKHA7 PLEKHB1 PLEKHF1 PLEKHG4 PLEKHH2 PLEKHH3 PLEKHJ1 PLIN5 PLP1 PLS1 PLTP PLXDC1 PLXDC2 PLXNB3 PMFBP1 PMP2 PMVK PNCK PNMA3 PNMA6A PNMA8A PNMA8B PNMT PNPLA4 PNPLA7 PNRC1 PODXL2 POMC POMT1 PON2 POPDC2 POR POT1 PPDPF PPFIA4 PPIL6 PPL PPM1B PPM1E PPM1H PPM1L PPM1M PPOX PPP1R13B PPP1R15A PPP1R15B PPP1R16A PPP1R35 PPP1R3B PPP1R3C PPP1R3G PPP1R9A PPP2R2B PPP3CA PRAM1 PRAME PRCP PRDX2 PRDX5 PRF1 PRKAA2 PRKAB1 PRKAR1B PRKAR2B PRKCG PRKD1 PRKN PRLR PRMT2IP PRND PROX1 PRR29 PRR36 PRRG1 PRRX2 PRSS27 PRX PRXL2A PSENEN PTGDS PTGES PTGR2 PTH1R PTOV1 PTP4A3 PTPN6 PTPRN2 PTPRZ1 PTTG1IP PWWP3B PXYLP1 PYCARD PYGB PYGM PYHIN1 PYROXD2 QPRT QTMAN RAB11FIP3 RAB11FIP4 RAB17 RAB20 RAB37 RAB3IP RAB40A RAB40B RAB6B RAD51C RAI2 RALGPS1 RALGPS2 RAMP1 RAMP3 RAP1A RAPGEF4 RAPGEF5 RARRES2 RASGEF1A RASGRP2 RASGRP4 RASL11A RASSF4 RASSF7 RAVER2 RBBP7 RBFOX1 RBM47 RBP1 RBP7 RCBTB1 RCN2 REEP1 REEP2 REEP6 REG3G REPS2 RERE RESF1 RFNG RGCC RGL1 RGMA RGN RGS14 RGS18 RGS2 RGS3 RGS9 RGS9BP RHBDD2 RHBG RHNO1 RHOB RHOBTB1 RHOT1 RHPN1 RIDA RIIAD1 RIMS3 RIPOR2 RMI2 RNASE1 RNASE6 RNASET2 RND2 RNF122 RNF125 RNF130 RNF14 RNF150 RNF157 RNF208 RNF212 RNLS ROBO3 ROGDI RPL39L RPS6KA2 RPS6KL1 RRAGB RRAGC RSPH1 RTL5 RTL8C RTL9 RTN4RL1 RTP5 RUFY4 RUNDC3A RUNDC3B RUNX3 RXRA S100A12 S100A4 S100A8 S1PR4 S1PR5 SACK1A SAMD13 SAMHD1 SARAF SAT1 SAT2 SBK1 SCAP SCD SCD5 SCGN SCIMP SCML1 SCML2 SCML4 SCN4A SCNN1D SCP2 SCPEP1 SCRIB SCRN2 SCTR SCUBE1 SDC3 SDHAF4 SDK1 SDK2 SEC14L2 SEC14L5 SEC14L6 SEC31B SELENBP1 SELENOP SELL SEMA6C SENP7 SERGEF SERINC3 SERPINA3 SERPINA5 SERPINB1 SERPINB6 SERPING1 SESN1 SESN3 SETDB2 SEZ6L SEZ6L2 SF3A2 SFMBT2 SFRP5 SGCD SGCE SH2B1 SH2B2 SH2D1A SH2D1B SH2D3C SH3BGR SH3BGRL SH3BP5 SH3GL3 SH3GLB2 SH3TC1 SHC2 SHC4 SHISA2 SHISA4 SIAE SIGIRR SIGLEC10 SIGLEC16 SIK1 SIMC1 SIRPB1 SIRPG SIT1 SKAP1 SKOR1 SLAIN1 SLAMF6 SLC12A5 SLC16A3 SLC16A9 SLC17A3 SLC18A1 SLC22A17 SLC25A1 SLC25A27 SLC25A35 SLC25A45 SLC27A3 SLC27A5 SLC29A2 SLC29A4 SLC2A12 SLC2A14 SLC2A4 SLC2A4RG SLC35D2 SLC35D3 SLC35E4 SLC38A8 SLC41A3 SLC43A1 SLC44A2 SLC45A1 SLC47A1 SLC48A1 SLC4A1 SLC4A3 SLC4A8 SLC50A1 SLC52A3 SLC66A3 SLC67A1 SLC68A1 SLC6A6 SLC6A8 SLC75A1 SLC7A4 SLC7A8 SLC9C2 SLCO4C1 SLFN13 SLITRK4 SMARCA1 SMC6 SMIM1 SMIM10 SMIM10L2A SMIM10L2B SMIM19 SMPDL3A SNCA SNPH SNTG2 SNX21 SNX22 SNX29 SORBS1 SORL1 SOX12 SOX3 SPACA9 SPAG16 SPAG4 SPARCL1 SPATA18 SPATA20 SPATA6 SPATA7 SPATC1L SPEF2 SPHK2 SPIRE2 SPMIP5 SPN SPOCK3 SPON2 SPRR2F SPSB3 SPTBN4 SPTSSA SPTSSB SRCIN1 SRSF5 SSBP2 SSPN SSX2IP ST14 ST3GAL4 ST3GAL5 ST8SIA6 STAB1 STK3 STMN1 STMN3 STOM STOX1 STRADB STRBP SUCLG2 SUGCT SULT1A1 SULT1C4 SULT2A1 SULT4A1 SURF1 SUV39H1 SV2A SWT1 SYN1 SYNE2 SYNGR1 SYP SYT14 SYTL1 SYTL3 TAB3 TAGAP TBC1D10C TBC1D17 TBC1D19 TBC1D3D TBX21 TC2N TCEA2 TCEA3 TCEAL1 TCEAL2 TCEAL3 TCEAL4 TCEAL5 TCEAL6 TCEAL7 TCEAL9 TCN2 TCTN1 TDRD9 TDRP TECR TEF TEK TEKT2 TENM1 TESC TESMIN TEX14 TEX264 TFDP2 TFPI THAP8 THBS3 THBS4 THEMIS THNSL2 THOC6 THRA THSD7A THYN1 TIGD3 TIMMDC1 TK2 TKFC TKTL1 TLCD4 TLDC2 TLE1 TLE3 TLR5 TM2D1 TM7SF2 TM7SF3 TMBIM4 TMC6 TMC8 TMEM106C TMEM107 TMEM120A TMEM129 TMEM134 TMEM141 TMEM14A TMEM150C TMEM170B TMEM175 TMEM176A TMEM176B TMEM178A TMEM198 TMEM204 TMEM254 TMEM256 TMEM37 TMEM42 TMEM50B TMEM52 TMEM53 TMEM60 TMEM63C TMEM86A TMEM87A TMEM8B TMEM9 TMEM91 TMEM97 TMEM98 TMPRSS13 TMSB10 TMT1A TNFRSF11A TNFRSF14 TNFRSF19 TNFSF11 TNFSF12 TNNC2 TNNT3 TNS2 TOB2 TOGARAM2 TOX2 TP53 TP53INP1 TPCN1 TPH1 TPPP3 TPRG1 TPX2 TRAF3IP3 TRAF5 TRAPPC12 TRAPPC6A TRAT1 TREM2 TREML1 TRIL TRIM16 TRIM54 TRIM9 TRIOBP TRMT112 TRPC1 TRPC3 TRPM3 TRPM4 TRPM5 TRPT1 TSC22D3 TSEN34 TSNARE1 TSPAN10 TSPAN15 TSPAN31 TSPAN32 TSPAN6 TSPAN8 TSPOAP1 TST TSTD1 TTC12 TTC16 TTC22 TTC8 TTLL1 TUBB4A TUBG2 TULP2 TXK TXN2 TYROBP UACA UBA1 UBALD1 UBALD2 UBL7 UBXN10 UBXN11 UBXN6 UCP2 ULK1 ULK2 ULK4 UNC119 UNC80 UQCC6 USF2 USP13 UTS2 VAMP2 VAMP4 VAMP8 VCF1 VCF2 VEGFB VIPR1 VMA22 VPS37D VPS41 VSIG10 VSIG4 VTN VWA1 VWA5A VXN WAS WASF1 WASHC3 WBP2 WDR17 WDR31 WDR54 WDR93 WFIKKN2 WIPF3 WNK3 WNT3 WNT3A WWOX XG XK XPNPEP2 YPEL2 YPEL3 ZAP70 ZBED3 ZBTB16 ZBTB46 ZC2HC1A ZC2HC1C ZC3H3 ZC3H6 ZDHHC1 ZDHHC9 ZFAND4 ZFAND5 ZFP36 ZFP36L1 ZMAT1 ZMYND12 ZMYND15 ZNF160 ZNF189 ZNF285 ZNF296 ZNF32 ZNF358 ZNF385B ZNF395 ZNF404 ZNF428 ZNF451 ZNF487 ZNF517 ZNF524 ZNF577 ZNF608 ZNF610 ZNF684 ZNF704 ZNF846 ZNHIT2 ZSCAN1 ZSCAN18
Column: CTM2-12-e1006-s002.xlsx-P_VS_C_UP-GeneName
Caption: patients and controls using univariate t test analysis (p < .05) (Figure 2C; Table **S2**)  Supporting Information  Click here for additional data file

Genes (62): ADAMTSL1 ALKBH7 BCL2 C2CD2 CAMTA1 CCDC88C CDH23 CHST3 CIT CNTLN COL8A2 DENND1C DENND2B DLGAP1 DPP6 DZIP3 EGF FBRSL1 FDXR GAS7 GNG7 GREB1 INHA ITGB2 KLF6 MAB21L1 MAP3K15 MEX3D MPP1 MRPL23 MVB12B MYO15A NFAM1 OBSL1 PCDH19 PEMT PEX7 PLA2G6 PRKAR1B PRKN PRRX2 PTPRN2 RAB20 RASSF4 RGS14 RNF212 RNLS SDK2 SEZ6L SFMBT2 SGCE SH2D3C SMIM10L2B SOX3 TEX14 TKFC TSPAN10 USP13 WFIKKN2 WNK3 ZC3H3 ZNF160
Column: CTM2-12-e1006-s006.xlsx-supplemental_table5-67_common_elements_in_DEG_UP_and_DMR_hyper
Caption: We next conducted network analysis on these DEMGs and the metabolites we detected (Table **S6**)  Supporting Information  Click here for additional data file

Genes (39): ABCF2 ADGRE2 AMER1 ARHGEF16 ATOH8 CARD11 CNIH3 COL13A1 COL17A1 DBN1 DIRAS3 ECE2 FRMD6 GALNT9 GLIS3 GRB10 GREM2 H4C16 HRH1 LTBP2 MAP2K3 MEX3B MYO10 NRP2 PACSIN2 PFKFB3 PLXNA4 PRDM16 PSD3 SASH1 SEL1L3 STARD13 STON2 STS TBC1D16 TCERG1L TP53I11 TRAF3 ZDHHC11
Column: CTM2-12-e1006-s006.xlsx-supplemental_table5-39_common_elements_in_DEG_down_and_DMR_hyper
Caption: We next conducted network analysis on these DEMGs and the metabolites we detected (Table **S6**)  Supporting Information  Click here for additional data file

Genes (168): ABCA2 ABCC6 ABTB1 ADGRG5 AIF1 ANKRD24 ANO8 AQP6 ARB2A ARGLU1 ARHGAP4 ARHGAP6 ARHGDIB ATF3 ATF4 AZIN2 B3GALT4 BCAS3 BEX5 BNIP3L C1QA C2CD2 C5AR2 CACNA1B CALM1 CAPN12 CASP6 CBFA2T3 CBY1 CCDC88C CCNL1 CCS CD24 CD7 CD74 CD81 CDC42EP4 CDH23 CDK2AP2 CEBPD CELF2 CHADL CKB CLSTN1 CNKSR3 CORO7 CSF3R CYB5R3 DEF6 DHCR7 DLGAP1 DMTN DNAH2 DNAJB1 DUSP1 EGR1 FAM131A FAM53A FAM53B FBLN7 FBRSL1 FGD4 FKBP8 FLOT1 FOS FOXJ1 GAA GLUL GPX1 GSTA4 GSTT2B H2BC21 HBA1 HBA2 HBB HLA-DRA HOGA1 HPS1 HSD17B1 HSPB1 IER2 IL2RB IQCN ITGA6 ITGAL ITGB2 JUN JUNB JUND KLF4 KLF6 LAG3 LRG1 LRP3 LYZ MERTK MIMS2 MPO MRPL23 MTCP1 MXD4 MYADM MYOM2 NAP1L4 NDRG1 NFATC4 NPR2 NR4A1 NUCB1 NUDT16L1 OSBP2 OSGIN1 OTOF PALM PBXIP1 PCDHA13 PCDHA7 PDE6B PELI2 PGA5 PGAP6 PHLPP1 PLA2G4A PLCH2 PLIN5 PRMT2IP PTTG1IP PYGB REPS2 RERE RGMA RHBDD2 RHOB RNASE1 RNF157 RNF212 S1PR4 SCML1 SCNN1D SCRIB SDK2 SERPINB6 SH2B1 SH3TC1 SIGLEC16 SLC18A1 SLC35E4 SLC44A2 SLC67A1 SRSF5 ST3GAL4 STAB1 TAGAP TBC1D10C TEKT2 THOC6 TLE3 TRAPPC6A TRIM9 TRPM5 UBALD2 UBXN11 UBXN6 WWOX ZFP36 ZFP36L1 ZNF385B ZNHIT2
Column: CTM2-12-e1006-s006.xlsx-supplemental_table5-173_common_elements_in_DEG_UP_and_DMR_hypo
Caption: We next conducted network analysis on these DEMGs and the metabolites we detected (Table **S6**)  Supporting Information  Click here for additional data file

Genes (105): ADAR AGRN ARHGEF16 ARL14EPL BCAR1 BEND3 BIRC7 CABLES1 CACNB3 CARD11 CCDC33 CCND1 CD44 CDCP1 CHST11 CLDN18 COL6A1 COL6A2 COL7A1 COTL1 CSRP1 CYP27B1 DCLK3 DGKI DNMT1 DRP2 DSE EHD4 EIF4G1 FAT4 FEZF2 FILIP1L FTH1 FURIN FZD8 GABRA5 GPR158 GRB10 GREM1 GRWD1 HARS1 HMGA1 HOXC6 HRNR HYOU1 IER3 IFI27 IGFBP5 IL1B IL1RN ISG15 ITGA3 KCNK5 KSR1 LGALS9 MAPKAPK2 MCAM MECOM MINAR1 MMP14 MYH11 MYH9 NAV3 NOTCH2 NUAK1 PAPPA PDLIM7 PDXDC1 PHLDA3 PHLDB1 PLXNA1 PLXNA2 POGK PPIF PRDM16 PROCR PTPRG REPIN1 SDC4 SH3RF2 SHOX2 SLC22A23 SLC25A37 SPINT1 TAGLN TBC1D2 TGM2 THBS1 THSD4 TMEM131 TMEM184A TMEM44 TMEM51 TNC TNIP1 TPM1 TPM4 TRIO TRNP1 TUBA1B TUBB TUBB6 TXNDC5 ZC3H12A ZMIZ1
Column: CTM2-12-e1006-s006.xlsx-supplemental_table5-110_common_elements_in_DEG_down_and_DMR_hypo
Caption: We next conducted network analysis on these DEMGs and the metabolites we detected (Table **S6**)  Supporting Information  Click here for additional data file

Paper: PMC9619222 (part 2 of 2)
